Paper: PMC12738175
Gene lists read by software from the paper's tables and supplementary files (Rummagene). Names were converted to human gene symbols, whatever the organism studied; row order is not kept.

Column: fendo-16-1659701.nxml-Table_1-Gene
Genes (20): ADAMTS19, HK3, AR, POU5F1, HSD17B4, SOHLH1, AMHR2, PCDH11X, MRPS22, FOXL2, SF1, FANCC, SPIDR, TP63, FANCM, LAMC1, NANOS3, GDF9, NOTCH2, DNAH5

Column: fendo-16-1659701.nxml-Table_2-Gene
Genes (21): FOXO3, ADAMTS1, FOXO1, POLR3H, MSH4, WDR62, FANCG, POF1B, CDKN1B, AGTR2, LARS2, DUSP22, SOHLH2, SYCE1, SALL4, NUPR1, WT1, BBS9, BNC1, DMC1, BRSK1

Column: fendo-16-1659701.nxml-Table_3-Gene; Table7.xlsx-Monogenic_patients-Hugo_Symbol
Genes (23): NOTCH2, MSH4, MRPS22, POU5F1, HK3, LAMC1, SPIDR, PCDH11X, DUSP22, ADAMTS1, SYCE1, BNC1, AMHR2, DMC1, HSD17B4, CDKN1B, AR, WT1, BRSK1, WDR62, DNAH5, FANCM, FANCG

Column: fendo-16-1659701.nxml-Table_4-Co-occurring_mutated_genes
Genes (6): PCDH11X, AR, DNAH5, POU5F1, HK3, LAMC1

Column: Table1.xlsx-List_of_genes-GENE
Genes (71): PGRMC1, CDKN1B, SYCE1, NOTCH2, SOHLH1, HK3, INHA, NR5A1, AGTR2, NOBOX, KITLG, WNT4, SF1, WDR62, POF1B, PTEN, AR, TP63, CPEB1, PCDH11X, SOHLH2, POLR3H, LARS2, NUPR1, GDF9, FOXO1, MRPS22, INHBA, GPR3, ESR1, CITED2, FOXO4, BBS9, DUSP22, FIGLA, ADAMTS1, DNAH5, FANCC, HSD17B4, GJA4, INHBB, AMHR2, STAR, FOXO3, MSH4, ATG7, KHDRBS1, NANOS3, AKT1, ATG9A, BMP15, FOXL2, BNC1, MSH5, LHX8, FANCM, FANCG, BRSK1, SPO11, POU5F1, DMC1, SPIDR, LAMC1, SALL4, POLR2C, FMR1, DACH2, FSHR, WT1, TGFBR3, ADAMTS19

Column: Table4.xlsx-sheet1-Hugo_Symbol
Genes (61): AKT1, WT1, HSD17B4, ESR1, PCDH11X, MRPS22, SPIDR, DACH2, FANCM, BBS9, GPR3, ATG9A, FOXO1, FIGLA, WNT4, DUSP22, FANCC, NOBOX, FMR1, AMHR2, INHBB, STAR, LARS2, SF1, DNAH5, POLR3H, AGTR2, HK3, FANCG, DMC1, BRSK1, PGRMC1, KITLG, AR, GJA4, WDR62, POU5F1, NANOS3, SOHLH1, POF1B, NOTCH2, CPEB1, MSH4, SALL4, CITED2, ATG7, TGFBR3, TP63, ADAMTS19, LAMC1, ADAMTS1, BMP15, BNC1, SOHLH2, GDF9, INHA, MSH5, SYCE1, FOXO3, FSHR, NR5A1

Column: Table5.xlsx-nsPOI-Hugo_Symbol
Genes (55): NANOS3, BRSK1, SYCE1, ESR1, NOTCH2, HSD17B4, SOHLH2, BNC1, AR, FANCM, FANCG, STAR, ADAMTS1, MRPS22, BMP15, GPR3, SPIDR, MSH4, FOXL2, NOBOX, WDR62, FANCC, AMHR2, MSH5, TP63, DNAH5, ATG7, CDKN1B, DUSP22, SALL4, LAMC1, GJA4, DACH2, ADAMTS19, FOXO1, DMC1, SF1, POF1B, TGFBR3, POU5F1, SOHLH1, CPEB1, AGTR2, PCDH11X, INHA, LARS2, PGRMC1, BBS9, NUPR1, FOXO3, HK3, WT1, ATG9A, GDF9, POLR3H

Column: Table5.xlsx-Patient_by_Patient_variants-Hugo_Symbol; Table5.xlsx-list_of_78_variants-Hugo_Symbol
Genes (41): AR, MSH4, BBS9, LARS2, NOTCH2, FOXO1, FANCG, CDKN1B, SPIDR, SF1, BNC1, DNAH5, NUPR1, SOHLH2, ADAMTS1, LAMC1, HSD17B4, PCDH11X, AGTR2, NANOS3, HK3, DUSP22, ADAMTS19, FOXO3, FOXL2, SYCE1, FANCM, GDF9, POLR3H, DMC1, BRSK1, MRPS22, WDR62, TP63, WT1, SOHLH1, AMHR2, SALL4, POU5F1, FANCC, POF1B
